Paper: PMC5520500
Gene lists read by software from the paper's tables and supplementary files (Rummagene). Names were converted to human gene symbols, whatever the organism studied; row order is not kept.

Column: oncsis201724a.nxml--Gene
Caption: to glyceraldehyde 3-phosphate dehydrogenase levels. Primer pairs used in real-time PCR are listed in **Table 2**  Primer pairs used in real-time PCRGAPDHCRB3CTGFCYR61E-cadherinSnailTERT
Genes (5): CCN2, GAPDH, CRB3, CCN1, TERT
